Paper: PMC7609621
Source: Rummagene, which extracts columns of genes from supplementary tables. Genes are given as human symbols even where the study used another organism, and not in the table's order.

Column: fpls-11-563187.nxml--Allele_frequency
Caption: 27.3% for SNP S3_1210582. Similarly, the EcMLM model in GAPIT identified 25 significant SNPs (**Table 3**)  Haplotype-based association analysis at the race 13 of P. effusa resistance loci in spinach association panel comprising breeding populations from a cross of race 13 resistant cultivars Swan, squirrel, Tonga, T-Bird with susceptible cultivars Whale and PolkaAlleleeCCAATACGGCTGCAC
Genes (5): ASAH1 CTSG GC TEAD1 TGM2
